Paper: PMC8969017
Source: Rummagene, which extracts columns of genes from supplementary tables. Genes are given as human symbols even where the study used another organism, and not in the table's order.

Column: Table_2.XLSX-Sheet1-Supplementary_Table_2_The_genes_associated_with_the_NK_cell_mediated_cytotoxicity_signaling_pathway_from_KEGG_database
Caption: genes in the NK cell signaling pathway that were obtained from the KEGG database (**Supplementary Table 2**)  Click here for additional data file
Genes (131): IFNGR1 HLA-E IGH KIR2DL1 SHC2 ARAF NCR3 PRKCA SH2D1B KLRK1 IFNA8 IFNA2 IFNA10 HCST TNFSF10 LAT KIR2DL5A RAC1 KIR2DS4 PIK3CB NRAS ULBP2 IFNA17 IFNA13 ITGAL PIK3R1 PLCG1 SOS1 ITGB2 FAS SYK SH3BP2 KLRC1 PTPN6 PTPN11 VAV2 BRAF PAK1 MICB PIK3R2 SOS2 PIK3R3 PRKCB FCGR3B PLCG2 CD247 KLRD1 RAET1E ICAM1 SHC1 KIR2DS2 SHC4 FCER1G NCR1 KIR3DL2 KIR2DS3 KLRC4-KLRK1 IFNAR1 CD244 HLA-G RAET1G IFNA4 IFNA6 KIR2DL2 KRAS ZAP70 TNFRSF10B ULBP1 IFNA1 NFATC1 NFATC2 IFNA7 RAF1 RAC2 TYROBP IFNA16 PTK2B PPP3R2 RAC3 KIR3DL3 VAV1 PPP3R1 PIK3CA KIR3DL1 TNF GRB2 IFNB1 CSF2 PPP3CB KLRC3 ICAM2 TNFRSF10A PRKCG PPP3CC IFNA14 PIK3CD KIR2DS1 MAPK3 BID CD48 LCK IFNAR2 KIR2DS5 FASLG HLA-C MAP2K2 VAV3 IFNG KLRC2 IFNGR2 KIR2DL3 PPP3CA PRF1 ULBP3 MICA NCR2 MAP2K1 SHC3 LCP2 IFNA21 HLA-B CASP3 MAPK1 HLA-A SH2D1A FCGR3A RAET1L GZMB IFNA5 FYN HRAS

Column: Table_1.XLSX-GSE59867-Symbol
Caption: from the GSE59867 dataset, including 282 downregulated and 209 upregulated genes (Figure 2A and **Supplementary Table 1**)  Click here for additional data file
Genes (387): VDR SIGLEC9 FCN1 ATP8A1 PZP FANCL PLBD1 RGS9 F5 ADAMTSL4 LILRB3 TBC1D2 TMT1B H4C3 CEP126 FCRL6 CYP27A1 APOBEC3A TNFRSF10D ABCD2 CYP1B1 HK3 CD1D TSPAN2 ASGR2 GLS NCK1 ODF2L QPCT NLRP12 PPP2R2B PRSS23 CEP290 ADM OTUD4 SNRPA1 SYNE1 EFHC2 CLC GBP4 HBB ZNF737 KLRD1 C1QC LTBR RAB30 PHLDB2 PADI2 ZNF467 CRY1 THBS1 DUSP3 GZMK SKAP1 RNASE1 KLF12 ZNF107 CCL4 SLC4A4 STEAP4 LILRA5 CD33 QSOX1 KIF21A IL7R CCR1 CTSD YES1 WLS CSF2RB HSPA1B CD274 SLC11A1 GFRA2 FPR1 C12orf75 BLVRB CPLANE1 BANK1 HLX SPI1 TMEM176A GZMH CD300E SECTM1 C3AR1 BMPR1A ZGRF1 FFAR2 VSIG4 IL18R1 KPNA5 CD96 DSC2 CLEC2D S100A9 CD226 TCN2 CD14 CFD DCUN1D4 ANPEP CDA TMEM150B SLC46A2 TDRD9 ZNF43 ADAMTS2 C5AR1 VPS13A MYBL1 H1-0 GM2A SLC35A3 SLCO4C1 TOX ADAP2 SPEF2 GPR162 MCOLN2 ST14 PTGDR MTBP GLMN ZNF718 CD163 CD160 CPA3 STAT1 VNN1 KLRF1 EGR2 MERTK SLC38A1 FOLR3 GBGT1 DLG4 NIBAN2 FAM169A NCKAP1 IKZF3 ZNF675 MXD1 MAP3K6 SIGLEC5 CD3G RCN3 EREG PYHIN1 CXCL10 AGTRAP CPNE2 HRH4 PYGL TBC1D19 TNFAIP6 CEP70 PPARG KCNJ15 CR1 CLEC10A CD47 UTP15 TRAPPC2 SH2D1B SOCS3 FMN1 GCNT4 H3-5 TTC39B TBC1D32 BIRC3 UCHL5 SERPINB10 ABCE1 FAM151B TSPO RBM47 APCDD1 TM4SF19 RASA2 MAFB LIN7A SNRPG CD93 ENPP4 ZNF566 FCGR1A RNASE2 F2R USP28 FBP1 CENPK FLVCR2 GASK1B VNN2 GCSAML PDK4 P2RY2 HP KLRC3 SH3PXD2B HBEGF STAB1 LILRA3 RHOBTB3 CTSO FOS KLRB1 SLAMF7 ACSL1 FAM20A CAPG TXK SLC1A3 FBN2 ZNF721 MILR1 PTPN4 BCL6 AQP9 TET3 RASGRP4 MBOAT7 IL12RB2 DPH6 NFE2 KLRC2 EGR1 CD300C CHORDC1 THEMIS RGS1 PRAM1 PGD SLAMF6 NLRC4 SIRPA LRP1 THBD IFITM3 TIMP2 MGST1 HRH2 CXorf65 FCRL3 UTS2 TFDP2 MSRB1 TARP JAKMIP2 BCL3 KCTD12 LRPAP1 ZNF91 ARL4C KCNQ5 LDLRAD3 ABCA5 TMEM176B RORA CEBPD XCL2 ANKRD34B NOD2 NFAM1 GNPDA2 ENPP5 IL1R2 ITGA4 BCKDK FES PEX3 PRKACB KLRC4 STAT4 DYSF IFNG RGL1 TGFBI MS4A2 FCAR ARAP2 WEE1 IL18RAP PADI4 C1GALT1 PDCD4 RIN2 HOOK1 DTHD1 SERF1B MED10 BST1 LAMTOR1 SERPINB2 SIGLEC16 GLT1D1 PPP3CC FPR2 FAM20C SHKBP1 IL1RN SAMD3 NCALD GK5 USP53 GNLY IL1B MCEMP1 S100A12 FANCM OXCT1 KLRG1 GBP5 IL5RA SSX2IP ROGDI ZNF680 MCM8 GPR174 ADAM22 ST6GALNAC2 SMARCD3 CSF3R PARP15 LILRB4 FGFBP2 NRG1 VSTM1 TGFBR3 MYO6 SYNE2 ELMOD2 ZNF253 SMCO4 NPL ATM PLD3 HIBCH SLC26A8 ERMN BEST1 GBP3 TREM1 ST8SIA6 TC2N TMEM144 OLFML2B ITGAM SASH1 GNA15 WAS PNKD EDA2R CD8A SYTL2 HSPA1A IKZF2 NR1D2 HELLS CRTAM KLRC4-KLRK1 CES1 PLB1 ADGRG1 SIGLEC7 PDGFD SLF1 MS4A4A C1orf21 GZMA KLRC1 FCGR2A CREB5 RLIG1 LILRB2 CEP78 MS4A3 TRIB1 NCF4 SH2D1A KIF20B EPB41L4A CCR2 S100A8 CFP

Column: Table_1.XLSX-GSE62646-Symbol
Caption: from the GSE59867 dataset, including 282 downregulated and 209 upregulated genes (Figure 2A and **Supplementary Table 1**)  Click here for additional data file
Genes (876): TRAPPC14 RPL9 GRAMD1A BTG2 PPP2R2B DPP9 GSK3A ANPEP INPPL1 RPS21 SIGLEC9 DCXR TBC1D19 SLC36A1 NR1D2 TRAPPC2 ALG6 SECTM1 RECQL OSCAR HERC5 CACTIN PEX10 CLEC10A DNAJB6 SLC12A9 CUL5 FAM169A HNRNPH1 MYC S100A9 HAAO CBFA2T3 STARD4 XRCC1 SULT1B1 RBCK1 ZNF266 TMEM106C NEK1 TMED8 SYF2 NME4 EGR1 CD226 SLC11A1 TMEM176A TCN2 GASK1B TBCEL MTURN CSRP1 USP53 IFNG GSTM1 SYNE1 PORCN SYTL3 ERGIC3 TCF7 CCR6 GM2A FLOT2 TENT5C DENND4C CTSD UHMK1 FBRS ZBTB7A RPS18 H4C12 IL1RN C11orf24 BAX GPBAR1 IKZF2 TMT1B CHERP TRIB1 ALDH3B1 PPP3CC NCR1 SNRPA1 CXCR6 G6PD H4C13 TPT1 CAMTA2 VPS13A AKT2 TMEM106A KCTD12 ALDH1A1 PRAF2 SPINT1 PZP SCAI MTF1 MAFB DHX36 STAT1 CXCL16 MFSD8 ATP13A2 RAB1B JAKMIP2 SLC14A1 TRIOBP DEFA1B CEP78 TARP BGLAP ARHGEF11 HSPA1A SLC9B1 TRIM14 LILRA3 MAP3K11 CCR7 SHTN1 PLOD1 PRMT2IP ZFAND6 ARHGAP12 ITGB1 ETS1 C12orf75 ARHGEF12 MS4A2 BICRA CLK1 CREB3L2 F2R GZMH LILRA2 IL5RA HSPE1 AGL VRK1 ATAD5 GSTM4 RANBP6 CREB5 FFAR2 MIDN GRIK4 TBC1D32 ATF6B PIGN ZNF780A GGTA1 C6orf62 OXCT1 CCL4 NUP160 RUSC2 SH2B3 EIF4A2 DDX41 PLAGL2 B4GALT6 NEDD1 GBP4 LRRC41 CRTC2 UGCG USP47 PLSCR3 RMND5B LRP10 ST8SIA6 JDP2 MMADHC MBTD1 ZNF737 CCDC138 RPS29 CERS4 NRM NIBAN2 MYG1 RGL2 HCFC1 NCF4 ZNF443 FLOT1 SAMD4B ZFP36L1 ANKRD26 ICAM1 UBXN11 ATXN2L TXNDC16 MRPL39 KDM6B EDF1 C1orf21 TOR2A TAS2R13 HNRNPR SIRT2 SELENOI HERC4 MLF2 KLHL28 BCL6 PLPPR2 PARVG NDUFA1 SACM1L CEBPB TGM2 RNASE1 FCER2 IRF5 HACE1 FOXP4 MRPL49 HENMT1 C11orf68 PPARD CD4 SOCS3 QSOX1 FURIN MERTK ROGDI ABI3 FAM114A1 TRAPPC1 STEAP4 RPS7 CCDC124 ZNF860 DPY19L4 ADM GABBR1 MLXIP ABCA5 ATP13A1 SF3B4 CDC14B OR6N1 CORO1B GPSM3 TIGIT LTF MAGT1 PCYOX1L GRN USP28 MZF1 CDKN1A CNOT3 ATP6V0C ODC1 TRIM8 P2RY2 SIGLEC16 PLIN3 NFKBID RPE ARL4C ADGRG7 GDPD3 PTPN18 TMEM214 PGM3 CSF3R RGS9 SLC35A3 SLC18B1 SOD1 SHFL GPR84 PIK3R6 PLEKHO2 STAT4 TIMP1 AHI1 GK5 OARD1 H4C3 LAIR1 ARRDC1 GSAP GUCY1A1 TSTD3P RHOBTB3 RNF185 SLCO4C1 TMEM127 SH2B2 SERF1B TRAF5 PPARG OLFML2B XCR1 SELENON PHYKPL CCP110 COX7B CFP FAM89B NUDCD1 TRADD BEST1 ZNF467 E2F4 MYO6 TPH1 FGFBP2 HPGD H2BC3 IFI35 PCED1B HELLS VSTM1 H4C8 ADAP2 SH3PXD2B ADRM1 CD1D IFIT2 TMEM156 PAFAH1B3 SLF1 ZNF600 RHBDF2 MCM6 TOP2B PNPO LILRB4 FHIP1A NKIRAS2 TFDP2 SMARCD3 FCGR2A ENDOD1 HECTD3 DENR DDX60 LY6E APBB3 SH2D1A SH3BP1 GPHRA RNF19A ARHGAP45 ST14 CYP1B1 EGF WBP2 KLRC3 IFT25 FANCM PRKACB KLRF1 RAC2 COX6C TSPAN13 HOMER1 GIT1 ACP2 PIK3R3 TMEM88 ZYX TRIM59 RIN3 ABCD3 SLC4A7 MROH1 ENPP5 GNG2 NFIC MAP2K2 TBPL1 CREG1 SMC2 GPR162 TAS2R4 PADI4 GBGT1 RBM3 NADK2 NINJ1 ZNF451 P2RY14 SYTL2 KCTD21 UCHL5 PSMC4 DGKE LRBA SPEF2 PRAM1 ARHGAP27 NCALD KCNK6 CD33 LILRA5 ATP1B1 PRSS23 SIRPA TM4SF19 TSPAN2 ANKRD34B SERPINI2 KLF12 GRAPL ZNF283 TLR3 LRPAP1 TAPBPL LSP1 MXD1 SLFN12L ALG3 CYP2R1 SLC43A2 GLMP CORO7 HDC H3C2 NAP1L1 CCDC159 BCL3 FCER1G ITM2A PRR13 SSX2IP NUP155 LDLRAD3 NECTIN2 ABCD2 MICAL1 TRMT1 NT5DC2 CYSLTR2 ABHD5 PADI2 PDLIM2 TNFSF13 TOMM34 SCYL1 ATOSB RABGAP1L RGS19 KPNA5 CYP27A1 MYO3B C5AR1 ANKRD28 CFHR1 COG6 LSM8 FBXW7 UAP1 ZC3H3 PRICKLE3 RARA SIDT1 PNPT1 PDGFD CASD1 LRRC25 PLEKHB1 SLFN13 RAB35 HRH2 KLHDC1 AKAP5 RABGGTA PPM1B PPRC1 AQP9 PAIP2 DYSF CAPG DEFA4 SLFN5 LRCH4 TTC39B TTC33 DUSP7 PLEKHA5 SREBF1 SLC25A39 TC2N G0S2 ABCB1 ARID1A SDAD1 REEP4 BIRC3 NCK1 RNF11 JAK3 TAS2R20 CCL4L2 WAS ACD RBM47 S100A12 VSIR NAPRT AGER PLEKHA3 U2AF1L4 VDR CD180 PANK2 RIF1 ZNF566 PSTPIP2 KLRC4-KLRK1 MCEMP1 DLG4 SYNE2 KLRD1 BRWD1 DIPK1A GPR174 CIC COPS7A H2AC20 ELMOD2 TBC1D2 NDUFA5 ZFHX3 PLD3 ZNF718 P2RX1 KIF2A A2M XPO1 RPS27A ODF2L MON1B GCSAML THBD EFHC2 PLXND1 TTYH3 RORA MAP4K5 TMEM150B YDJC PPP3CB AKR1C3 ACTR6 ENPP3 DEDD2 PPM1K TXK YPEL1 SLC4A4 ZBTB1 CUZD1 TAS2R19 SLITRK4 ARAP2 BLVRB TLE3 CD14 ATG16L2 AMY2A ATP2B1 NOTCH1 AP1G2 PNKD ADAMTSL4 NFE2 KIAA1586 INSL3 GZMK BCKDK MAP3K6 RNASE2 SPI1 ZFPL1 SAMD3 ADCK1 MIEN1 LGALS9 JMJD8 TET3 STING1 SIGLEC5 DENND1C FCGR1A CR1L PPP1R11 MROH6 PPP2R5C CD101 FANCL PHKG2 C1QC PNPLA6 FBXL12 BUB3 YIPF3 CSF2RA RTL8A ZNF385A TGFBR3 LRP1 JAM3 DPAGT1 ACVR2A CTNNAL1 KLRC1 SDC3 RNPEPL1 SRM CYP2S1 PTPRM GNPTAB PIM1 C2CD2L CNOT6L STAB1 MMP25 KIF21A N4BP2 YES1 RASGRP4 MAF1 ENG CLEC4C KCTD13 ANKAR SRSF5 PITPNM1 IREB2 RBL1 GSDMB RFC4 PEAK3 TKFC RFLNB ABR CPA3 CPNE2 KLF16 SYNE3 ARSA TCIRG1 VSIG4 RGS14 WEE1 RNF26 SIGLEC7 ADAP1 SSH3 PNPLA2 TMEM175 RELT SASH1 ARHGEF40 GZMA POU2F2 C18orf54 MYO15B KCNRG IL18R1 ATAD2 GCLM KATNAL1 PDLIM7 ASGR2 CD93 ACTMAP CEBPD HLX CR1 HNRNPU DTHD1 TARS3 POLL DOK3 TNFRSF10D RAVER1 USB1 KLHDC2 KCNJ15 CIDEB CLEC2D SIGLEC10 SLC39A13 GCC2 DCAKD KLHL27 SF3A2 MARK2 KIAA2013 CCDC97 TSPO ABCC4 CD151 IDUA CIMAP1B ENPP4 WDR49 FLVCR2 VPS28 LGALS9C OFD1 KLRC4 CD300C DHRS7 SAR1B KLRC2 GNLY EPB41L4A LDHB LILRB1 H1-3 PLA2G15 ATOSA SLC43A3 PBX2 PIGS HNRNPA3 PDCD4 CFH SLC1A3 C1QB LILRB2 RADX IL11RA TAS2R31 CAPNS1 LRG1 NACC1 BLOC1S1 CDA CXXC1 ZDHHC3 IL18RAP GOLT1B PGAM4 MYBL1 DDX1 ATP8A1 FAM20C KIFAP3 MS4A3 SLC24A3 SGSH SLC16A13 DCUN1D4 PHEX RIPOR1 KLHL7 GDI1 PRRC2A ZBTB45 FLVCR1 SNX25 TRIM23 PLB1 HK3 ASCC2 MCOLN2 RNF44 KSR1 ABCD1 KLHL24 GZMB FGR ZBTB44 TMEM115 NCSTN HP LILRB3 AEN CLC GALNT3 NCOR2 GRINA SLC25A1 KLRG1 CRY1 CENPI KLRB1 ORAI2 TSPAN5 ZNF721 RCN3 TMEM161A PRF1 GBP5 TGFBR1 ERMN MAVS NFAM1 MTX3 SCAMP2 CEP128 OR52K1 MED16 ITGA4 GAA KIF18A HMG20B CANT1 CDC42EP1 GLS ATP5MK RNASE3 ATF7 HDAC7 HBEGF COPE TCN1 TUBD1 C21orf91 ATM SIRPB2 PROS1 ZMIZ1 FZD5 KCNC3 CSF2RB FZD2 SNX20 ZFP36 JUP HLTF CITED2 G6PC3 COX7A2 RLIG1 CCR1 PLEKHA1 HRH4 PARP14 THUMPD1 CCDC126 TPP1 RPL23 LTBR FHIP2B DPP3 VBP1 FHL3 EDA2R MICB LUC7L3 PGAP6 MBD6 ERCC5 FAM20A ZNF483 LILRA1 PHLDB2 PGAM1 JUND H4C6 NDUFAF7 SEMA4A NCKAP1 HSPA1B SBNO2 BMPR1A PLXNB2 CDK2AP2 NHERF1 SLC10A5 MGST1 FASTKD1 PFDN4 SRF FRMPD3

Column: Table_1.XLSX-GSE37667-Symbol
Caption: from the GSE59867 dataset, including 282 downregulated and 209 upregulated genes (Figure 2A and **Supplementary Table 1**)  Click here for additional data file
Genes (87): MRC2 CTSG PROK2 ZNF785 DUSP2 OPTC TMEM63B ITIH3 ATP1B2 FASLG HSPE1 FAM216A IMMP1L GZMB TAFA1 GJB1 RAB33A ZNF32 VEGFB PSMC3 SPTB MMP9 ITPRIPL1 KLRD1 DPY30 FECH C10orf143 EVA1C CD160 SLC27A3 CKS2 SLC38A5 DNLZ C12orf75 TCEAL1 ACKR1 SERPINF1 PYHIN1 KIF15 FNDC7 KLRC3 ZNF57 ALAS2 QPCT GPAM ZNF793 TCEAL8 TUBGCP6 ABHD17A GZMA CD3D MATK CD226 SLC4A1 SYTL2 CCL4 SLC22A4 FDXACB1 FGFBP2 TPRKB MAD2L2 ZNF232 HIKESHI KLRF1 KLRB1 MPO EGR3 MYADM KIR2DS2 NUP42 UBE2S LSM7 AMPD3 NIT2 NKG7 GYPB CLSTN3 BIRC7 TAC3 PTGDR MTFMT LIPT1 AKR1C3 ZNF600 CLIC3 HYLS1 CD69
